Paper: PMC9569773
Source: Rummagene, which extracts columns of genes from supplementary tables. Genes are given as human symbols even where the study used another organism, and not in the table's order.

Column: ijms-23-11309.nxml--KO_Name
Caption: in the transcriptome data, including rate-limiting enzymes isocitrate dehydrogenase, α-oxoglutarate dehydrogenase and pyruvate dehydrogenase (**Table 4**)  Differentially expressed genes in the TCA cycleMDH2MDH1PCKALSC1ACOPDHDDLSTPDHCFUMCIDH1LSC2SDHDOGDH
Genes (7): DLST IDH1 KLK15 MDH1 MDH2 OGDH SDHD
